Paper: PMC12443252
Gene lists read by software from the paper's tables and supplementary files (Rummagene). Names were converted to human gene symbols, whatever the organism studied; row order is not kept.

Column: pgen.1011842.s005.xlsx-ST5-Unnamed_2; pgen.1011842.s006.xlsx-ST6-Unnamed_2
Genes (7): CDHR1 PIWIL1 PLA2R1 PLCL2 SLC39A11 SMARCAD1 ZNF184

Column: pgen.1011842.s007.xlsx-ST7-Unnamed_2
Genes (8): CDHR1 PIWIL1 PLA2R1 PLCL2 PTPN3 SLC39A11 SMARCAD1 ZNF184

Column: pgen.1011842.s008.xlsx-ST8-Unnamed_2; pgen.1011842.s009.xlsx-ST9-Unnamed_2; pgen.1011842.s010.xlsx-ST10-Unnamed_2; pgen.1011842.s011.xlsx-ST11-Unnamed_2
Genes (6): CDHR1 PIWIL1 PLA2R1 SLC39A11 SMARCAD1 ZNF184

Column: pgen.1011842.s015.xlsx-ST15-Unnamed_3
Genes (137): ABT1 ACMSD ADGRD1 ANAPC5 ARL8B B3GNT4 BAZ2B BCL7A BHLHE40 BMPR1B BTN1A1 C12orf43 CAMKK2 CCDC62 CCNT2 CCSER2 CD302 CDC42EP4 CDHR1 CFAP251 CLIP1 COG1 CPSF4L CXCR4 DARS1 DAZL DENR DIABLO DPH3 EDEM1 GALNT15 GLRB GPR15LG GRID1 GRM7 GUCY1A1 GUCY1B1 H1-5 H2AC11 H2AC12 H2AC13 H2AC14 H2AC15 H2AC16 H2AC17 H2BC11 H2BC12 H2BC13 H2BC14 H2BC15 H2BC17 H3C10 H3C11 H3C12 H4C11 H4C12 H4C13 H4C9 HCAR1 HCAR2 HCAR3 HIP1R HMGN4 HNF1A HPD HPGDS IL31 ITGB6 KDM2B KNTC1 LCT LRIT2 LRRC43 LY75 MAP3K19 MCM6 MLXIP MORN3 MTNAP1 NKAPL OASL OR2B2 OR2B6 ORAI1 OXNAD1 P2RX4 P2RX7 PDGFC PDLIM5 PGBD1 PLA2R1 PLCL2 PRSS16 PSMD9 R3HDM1 RAB3GAP1 RAN RBMS1 RFTN1 RHOF RIMBP2 RNF34 RSRC2 SDK2 SETD1B SLC39A11 SMARCAD1 SOX9 SPPL3 SSTR2 STX2 TANC1 TBC1D5 TENM2 TMEM120B TMEM132D UBXN4 VCF1 VPS33A VPS37B WDSUB1 WWC1 ZCCHC8 ZKSCAN3 ZKSCAN4 ZKSCAN8 ZNF165 ZNF184 ZNF322 ZNF391 ZRANB3 ZSCAN12 ZSCAN16 ZSCAN23 ZSCAN26 ZSCAN31 ZSCAN9

Column: pgen.1011842.s016.xlsx-ST12-Unnamed_3
Genes (6): PLCL2 POM121L2 PRSS16 TENM2 ZNF184 ZNF391
